Paper: PMC5639762
Source: Rummagene, which extracts columns of genes from supplementary tables. Genes are given as human symbols even where the study used another organism, and not in the table's order.

Column: 12967_2017_1311_MOESM1_ESM.docx-0-Map_ID_in_TMA_slide
Genes (15): ACKR2, C2, C3, C4A, C5, C6, C7, CD80, DIO2, DIO3, MAB21L3, NDUFA2, PLEKHM1, SEMA4D, TWF1
